Paper: PMC5770454
Gene lists read by software from the paper's tables and supplementary files (Rummagene). Names were converted to human gene symbols, whatever the organism studied; row order is not kept.

Column: 41467_2017_2244_MOESM4_ESM.xlsx-Sheet1-Supplemental_Data_mGluR_Network_Genes
Caption: Supplemental Data
Genes (852): LTA, HSPA4, CEP126, ERP44, CSNK2B, CNPY2, GLP1R, GRB7, FBLIM1, HSPBP1, SYT1, DSTN, GABRR2, ERBB2, HMGB1, CAMKK1, GFI1B, CAMK2B, VIM, NCALD, PSG9, TM4SF1, RELB, CXCR2, PDE1B, MYC, MSN, CACNA1C, RIT2, HARS1, BCL2, COIL, GMFB, PTPRU, PGK1, DRD1, GRIN2B, GRM7, RANBP1, CAV1, DHCR7, CRADD, GRIA2, HNRNPA3, IRAK1, CCR5, STXBP1, ITPR1, GC, PPP2R1A, EIF3M, CTNNA2, CALM3, MARK4, PARD6B, RAF1, MAP2K5, WDR91, TANK, PDPK1, RALB, CALM2, GSTM4, KCNN2, PDC, SULT1E1, ARF1, MRPS12, PTP4A3, PDLIM7, CACYBP, CHRM3, IRS4, GLP2R, CASP7, ACAT2, GRIA3, MAPK1, PFDN1, CFTR, KCNN4, FSHR, EGFR, GNAQ, BRD7, CABIN1, EPB41L2, CCDC106, GNAI2, TOMM20, APTX, SMN2, RIC8B, YWHAZ, BMPR2, TXN, SOCS7, DST, CETN3, SGO2, ADA, GP1BA, CDC73, HRH4, ASCL2, RCVRN, NLN, CA8, YWHAE, PCDHA4, SACS, NF2, LGALS2, PTH2R, CNR2, MRPS6, CASP3, MYT1L, ANK2, FAS, HLA-DQA2, EIF3H, BDKRB2, XK, PPEF1, TGFA, PSMA1, CRIPTO, MAP3K7, ZNF24, CHRM2, GAPDH, FEZ2, TNNI3, TP53, IKBKB, TBCD, MYOC, PABPC4, AKAP12, CLTB, TIAM1, PSEN1, PHKG1, PPARA, AGTR1, RAB5IF, PYGM, STX12, CAPN2, PRPSAP1, OPRM1, PLCB1, PARD6G, TCF4, CLU, TTC1, LCK, REL, PFDN4, TTK, GRB14, FLNB, DNM1, PPP1R13B, RHO, PSEN2, GRK2, FKBP3, CASP8, RGS19, GRM8, GNAO1, F11R, SMAD5, TSHR, PDE1C, PRKCZ, TRAF2, TRADD, MYF5, GIT2, BRMS1, ANXA6, RGS7, PCBP1, PAFAH1B1, AQP1, PSMA2, EZR, SCTR, RGS14, KCNQ2, VAV1, TBCA, ADCYAP1R1, RAB2A, RAP2A, PIAS4, CDKN2C, DLG4, C1orf116, KLHL3, FFAR2, RGS2, MRGBP, GNAZ, VTN, CD163, RHOA, SNAP23, AKAP9, PIK3C3, HTR2A, S100A6, CAMKK2, BPGM, HAND2, SLC6A9, YWHAG, SDC1, EPB41, GFI1, SYK, PCMT1, CNKSR2, TANC1, SNURF, ITGB7, TNFRSF14, KDR, IKBKG, PTPRJ, LAMA4, TNFRSF1B, SNAP25, GSN, FER, RASSF1, NMI, LTB4R, TRMT112, EPB41L1, DISC1, FURIN, PXN, RIPK1, ADD2, HABP4, STRN, PLA2G7, MYO9B, B4GALT1, MAP3K10, TJP1, RNF11, C4orf17, ENO2, RRAD, DRD2, F3, OPRD1, PGM1, HES1, STX5, RPL37A, NFKBIE, PTPN11, RPLP2, ITGB1, EEF1D, ULK1, ADD3, SET, SQSTM1, STRAP, RIPK2, BRCA1, NAA15, KIAA1549, EEF2, TUBB, GH1, STRN4, PELO, F2RL2, PTPN12, TRIM2, UBE2V2, PDCD5, DBN1, ATXN7L3, CBL, CPE, LARP7, TYMS, GNAI3, PLK1, TRPV6, STXBP3, IMPDH2, TRAF6, STX4, VHL, PHKB, PPP1R14A, TEP1, IQCN, CADM1, PCBP3, NACA, MAPK3, BANK1, PDIA2, DPP6, TGM2, ADRA2A, SLC6A3, MPHOSPH6, SELENBP1, ANXA7, GFAP, GRIK1, TNFRSF1A, SGO1, PAWR, CYTH2, RPA2, CORO1B, RIOK3, SLC2A1, ATF3, PIK3CG, IQGAP2, MBP, RFC5, RGS12, ARRB2, NCOR2, PCP4, PDCL, PHKG2, TBXA2R, PDE4DIP, USP7, MTNR1B, HLA-A, NRGN, LMNA, NEGR1, CCND1, ADRA1B, MAD2L1BP, RIT1, MYOG, MYOT, EFNB2, GNAI1, GSK3B, GRIN2A, PLCG2, CHAT, PITHD1, PTPN6, PLD1, PHKA2, EFNB1, RTN4, GRK4, FSCN1, DGKZ, ARHGEF1, CRHR1, DVL3, CASR, KLK10, IRAG1, PRG2, PHKA1, TCF3, RACK1, PPM1A, ESR1, SH2B3, DVL2, CNN1, KCNQ3, MC4R, S1PR5, PLCD1, ECHS1, MAP2K1, HMOX2, MYLK, FAM219A, GRIA4, PSMD6, NPY2R, FRS2, CMPK1, SUMO4, CACNA1B, ADAP1, RCC1, DLG1, SDCBP, DVL1, CHGB, RAB8B, CCNE1, STARD13, KRT10, HDAC6, CMIP, RGS5, NGB, TOP2A, ABI3, TK1, GRM1, CCR4, PARD6A, USP24, CALCR, RBM5, MYOD1, GJB1, SDCBP2, ATXN3, SGTB, PIK3R1, ANKRD24, SMPD3, MLF2, NHERF1, BTK, GJA1, POLB, BCAR1, UBQLN4, ITGB2, FEZ1, TERT, TRPV4, TLR10, COPB2, ARHGAP24, HSP90AB1, ALDOA, FXR1, EWSR1, RGS10, NOA1, TEAD3, SELE, TNNI2, OPRK1, ARHGAP1, FXN, NFKBIA, FYN, DGKD, TRPC4, NANS, TPI1, MAPT, ATP1B1, S1PR2, TCP1, SOX4, SIAH1, ITGB3BP, PSMD1, CALM1, SCN8A, ZAP70, BCAP31, TAB1, PLCB2, CAVIN2, ACTN2, MTNR1A, AGAP2, SPP1, HTR6, MAP3K3, PFDN5, HNF1A, LAMTOR5, RPL12, TAOK2, PSME1, ATP2B2, TRPC3, HSPB3, RPN2, EDF1, RGS18, PRKCA, IL5RA, RALA, CABP1, RAB27A, QRICH2, AR, SLC1A1, PRKACA, ESR2, SNTA1, POLA2, ASIC1, MAP1A, MTHFD1, TUBA4A, PTPRA, PIK3CA, PLCB3, KCNE4, PYGL, CTNNB1, KCNH2, CD9, CRCT1, MAP4, KRT18, CAMK2G, CNGA2, MYO7A, ATXN7, HSPB8, CALD1, DLST, CISH, NPHP1, SYT9, MCC, TNIK, AKR1C3, PLD2, TFAM, ITPR3, PRDX1, CSNK2A1, CNTN4, WWC1, HSPE1, PSAT1, HSP90AA1, TTBK1, RELA, IQGAP1, AVPR1A, TBCE, CNR1, MAPK14, STC2, TSC22D4, GRM6, PAEP, TMSB4X, ATP2B1, POLR2C, ARL3, ADD1, NFATC2, GSK3A, ADCY8, GFPT1, LXN, S100A8, PSMC1, KAT5, EMC1, GRK1, MYO10, PSMD13, NUDC, SDC2, APLP2, KCNE1, APP, IL4R, MYO6, PRKCD, NUCB1, F2R, HMGN2, AIFM1, MGMT, ADCY1, SEMG1, PTP4A1, C1QBP, GABRR1, LRP2BP, ESRRG, STAU1, ADRA2C, IQCB1, RIF1, DIRAS2, CIC, RBM23, ACTB, RAC1, LYST, NCS1, RAB3B, SNCA, TRIO, SEPTIN4, PRKCG, RGS13, PRMT1, KIT, OGG1, MRPL14, EPHB2, BMI1, ITPKB, CD5, PRKCB, CHUK, TNIP2, TBCB, SETDB1, MYF6, GNAS, AKAP5, P2RY1, RUVBL2, GPM6A, RHOH, CAMK1, BDKRB1, PRKG1, ACAT1, PICK1, RYR2, MAP3K8, MNAT1, DEFB1, SRC, ACP1, ASIC2, GRM4, WDR62, GAP43, GRIN1, S1PR3, TRPV1, AKAP13, BOC, KCNQ5, DPYSL2, NOS1, ITPKA, LRRC59, HSPB1, BRF2, BRCA2, DNM3, PEA15, ADCY5, TUB, BTG2, JAK1, RACGAP1, TBK1, TRPC1, DLG3, MOB4, EIF1B, SNAP91, SNRPB2, GALR2, PDE6G, RRM1, NSG2, SPAG1, ADRB2, NRBP1, RGS4, YWHAB, SRGAP3, UCHL1, ETHE1, PSMD2, NFKBIB, ARL15, VIPR1, HSPA1B, CHD3, PRLHR, CREM, DRD3, ACTR2, IRS1, ATN1, HSPH1, KLHL20, HTR2C, HLA-C, SAT1, SIMC1, PTGIR, GLRX3, VCL, HOMER2, ARRB1, NFASC, PSMD11, TRIM29, NFATC1, PAM, HMMR, MAP1LC3A, INSR, SDC4, PFKFB2, BTBD2, SPG7, CAMK4, ARL8B, GRIK3, CKMT2, TUBA1A, DYNLL1, GRM5, HSPA1A, GNA15, DDX5, CRIPT, SETD4, F2RL3, CBX1, CCNB1, CASP6, RGS16, SHANK1, HTT, TTN, MED29, VDAC1, ATXN1, YWHAQ, SIRT2, TUBA8, TSPAN6, FKBP1A, ARF3, FFAR1, NFKB2, HOMER3, TAB2, SHBG, CDC42, MIP, DDIT4, DCN, PDE6D, ACTA1, MX1, FPR1, SMAD3, AHCYL1, AKT1, GPR26, MRPS16, KCNJ2, PAFAH1B3, PRKCI, LTF, CALY, KRAS, TRAF1, PTPRS, HOMER1, HMGN1, SEMG2, RABAC1, RPL10, GOT1, KIF3A, PPP3CA, ITGB4, ANXA2, PPEF2, RIC8A, HTR2B, CSNK2A2, PPIH, GIT1, GRM2, LYAR, RAB5A, SORD, TUBG1, ITGB5, POLR3F, RCC2, PSPC1, TNNT2, G6PD, NUCLEOLIN, CAMK2A, MLLT3, GNA12, MAP6, SNU13, AFAP1, SF3B6, HAND1, SPTBN1, MAP2K4, SHC1, SOCS6, LMNB1, RPS14, MAGED1, DAPK3, CNP, CALB2, OBSCN, SDC3, COX17, GPSM2, RYR1, ADORA1, PLEKHA4, C7orf25, PA2G4, TUBA1B, NEUROD1, NCK1, PDE1A, SERPINB9, PQBP1, PCNT, RNF10, MARCKS, PFN1, IKBKE, LYN, CYCS, TRDMT1, GRB2, GRM3, SLC7A10, FADD, GRIA1, FLNA

Column: 41467_2017_Article_2244.nxml--GRM_contributing
Caption: Tier 1 and Tier 2 subjects (P < 3.3 × 10−4 and P < 8.**5**)  mGluR gene network variants impacting enrolled patientsGRM8TK1CRHR1GRM3RUVBL2DPP6GRM518p Del Syndr/RIPK2CNTN422Qdel - RANBP1BDKRB222Qdupl - RANBP1C18orf56/ENOSF1MAPTTRAF2GRM4CICPCDHA1-A9SHBGSYT8/TNNI2AOX1/KCTD18/SGOL2PAMINSRMALL
Genes (17): GRM3, CIC, BDKRB2, DPP6, MAPT, TK1, INSR, SHBG, MALL, TRAF2, RUVBL2, CNTN4, GRM4, GRM5, GRM8, PAM, CRHR1
